Paper: PMC7803960
Source: Rummagene, which extracts columns of genes from supplementary tables. Genes are given as human symbols even where the study used another organism, and not in the table's order.

Column: 41419_2020_3360_MOESM14_ESM.xlsx-Sheet1-Gene_Symbol
Caption: Supplementary sheet1
Genes (49): PLGLB1 RND3 NEDD8-MDP1 CDRT4 PXDN PTGES3L-AARSD1 ABHD14A-ACY1 TCTA FUT3 C10orf95 HSPE1-MOB4 PLA2G4B MYO18A TICAM2 DDX39B MAGEA9B KCNIP4 LOC100653049 SERF1A TRIQK RGPD1 SAT1 ZNF559-ZNF177 TSSK2 GET1-SH3BGR PAK6 ZNF117 RPS10-NUDT3 RIMBP3B ERV3-1-ZNF117 MAGEA6 GPAT2 NUTM2E GALNT5 TBC1D3D LOC102724200 POTEI POLR2J2 DCLK1 BCL2L2-PABPN1 PEDS1-UBE2V1 MAGEA2 CORO7-PAM16 SPTSSB KCTD14 IL11 PABIR3 RIMBP3C GPRASP3

Column: 41419_2020_3360_MOESM12_ESM.docx-0-Primer
Caption: Supplementary Table 1
Genes (27): GPRASP3 KCTD14 MAGEA6 MMP2 SNAI2 MMP9 SAT1 SERF1A RND3 MAGEA2 MMP3 MMP7 GAPDH GALNT5 TCTA PLGLB1 TSSK2 MMP14 FUT3 DDX39B PXDN ZNF117 PAK6 ZEB1 C10orf95 SNAI1 IL11
